Paper: PMC3355940
Gene lists read by software from the paper's tables and supplementary files (Rummagene). Names were converted to human gene symbols, whatever the organism studied; row order is not kept.

Column: fonc-02-00005.nxml--DUBs
Caption: family (Sun, 2008; Bhoj and Chen, 2009; Hoeller and Dikic, 2009; Liang et al., 20**1**)  Deubiquitinating enzymes (DUBs) play important roles in NF-κB activation, DNA damage response, and cancerA20CYLDCezanneUSP2USP3USP11BRCC36OTUB1USP1
Genes (8): USP2 USP3 USP1 OTUB1 BRCC3 CYLD USP11 TNFAIP3
